Paper: PMC10890068
Source: Rummagene, which extracts columns of genes from supplementary tables. Genes are given as human symbols even where the study used another organism, and not in the table's order.

Column: membranes-14-00054.nxml-Table_3-State
Genes (5): C4A, DIO2, C3, C2, RLN2
